Paper: PMC8261504 (part 47 of 183)
Source: Rummagene, which extracts columns of genes from supplementary tables. Genes are given as human symbols even where the study used another organism, and not in the table's order.

Column: ADVS-8-2101458-s013.xlsx-S_Table_8_3_GSE21032-Unnamed_87
Caption: Supporting Table 8.3  Click here for additional data file
Genes (1050): ABCA3, ABCB6, ABCC2, ABR, ACAA2, ACAN, ACAP2, ACHE, ACOT2, ACP1, ACSL5, ACSM3, ACTA1, ACVRL1, ADAM23, ADCY2, ADD3, ADGRG3, ADORA3, AFDN, AFF1, AFG2A, AGAP1, AGR2, AHR, AKAP1, AKAP12, AKR1A1, AKR1B10, ALAS1, ALDH1L1, ALDH7A1, ALDH9A1, ALDOB, ANAPC11, ANGEL2, ANK3, ANKRD39, ANKRD9, ANP32A, ANP32B, ANXA4, APC, APLP2, APOD, APOE, APOL2, ARAF, ARFGAP3, ARG1, ARHGAP29, ARHGEF10, ARHGEF26, ARID3B, ARID4B, ARID5B, ARMC8, ARMCX2, ARNT2, ARPC5L, ARPP19, ARSJ, ARSL, ARTN, ASB15, ASGR2, ASPN, ASTN2, ATF3, ATP10B, ATP1B1, ATP6V0A2, ATP6V0E1, ATP6V1C1, ATP8A1, ATXN1, ATXN7L3B, AURKA, AURKB, B4GALNT1, BAX, BBLN, BCAS2, BCKDHA, BCL3, BCLAF1, BCOR, BIK, BLTP2, BMP5, BMP7, BMP8A, BMPR2, BNIP3, BNIP3L, BRCA1, BSPRY, BST1, BTBD1, BTD, BUB1, BUB1B, C1RL, C5orf15, CA10, CA14, CA5A, CABLES1, CADM1, CALR, CAPZA1, CARS1, CASP2, CASP6, CASP7, CASQ2, CAV1, CAV2, CBX7, CCNA2, CCNB2, CCNG2, CCNT1, CCT6A, CD14, CD160, CD164, CD1D, CD276, CD320, CD44, CD83, CDA, CDC25A, CDC34, CDC40, CDC42EP1, CDC5L, CDH1, CDH3, CDK20, CDK5, CDK5R1, CDKN1A, CDKN1C, CDO1, CDT1, CEACAM1, CEACAM3, CEBPD, CELF2, CENPU, CEP43, CEP55, CEP57, CEP68, CES2, CFAP251, CFAP97, CFLAR, CGA, CH25H, CHAF1A, CHST10, CHST2, CITED2, CITED4, CKAP5, CLDN2, CLDN7, CLDN8, CLIP4, CLTB, CLU, CNGA4, CNN1, CNPY4, CNR1, COL12A1, COL13A1, COL1A1, COL1A2, COL4A5, COL5A3, COL6A1, COLEC12, COLGALT1, COMP, CORO1A, COX5A, COX6B1, COX7A2, CPA4, CPPED1, CPVL, CRACDL, CREB1, CREB3, CREB3L4, CREBRF, CRHBP, CRYAB, CSK, CSNK1G3, CTLA4, CTRB1, CTSB, CTSC, CTSE, CTTN, CUL1, CX3CL1, CXADR, CXCL10, CXCL5, CXCL8, CXCL9, CXCR3, CYB5A, CYC1, CYFIP2, CYGB, CYP11A1, CYP2S1, CYTH1, CYTIP, DBNL, DCT, DCTN1, DDI2, DDX5, DDX51, DENR, DGLUCY, DHDH, DHFR, DHPS, DHRS7, DHX40, DHX9, DIAPH2, DIPK1A, DIRAS1, DISC1, DNAJB13, DNAJB9, DNAJC15, DOCK11, DOLK, DPYSL2, DSC2, DUOX2, DUSP14, DYM, E2F2, EDN2, EDN3, EEF1A2, EFHD1, EGFR, EIF1AD, EIF2S1, EIF3A, EIF3F, EIF3H, EIF4G1, EIF5A2, ELAVL3, ELN, ELOVL6, EMC1, ENDOU, EP300, EPB41L1, EPB41L2, EPB41L4B, EPHA2, EPHB3, EPRS1, EPS8L1, ERCC1, ERICH1, ESR1, ESRRB, ETFB, ETFDH, EWSR1, EXPH5, EYA1, EZR, F2, FABP4, FABP5, FAS, FASLG, FASN, FCGR3B, FCN2, FDPS, FFAR3, FGA, FGF12, FGF19, FGF23, FGF6, FGFR4, FHL2, FHOD1, FKBP4, FNDC5, FOS, FOSL2, FOXC1, FOXI2, FOXS1, FPR1, FREM2, FRMD4B, FSCN2, FST, FTL, FZD6, GAB1, GADD45A, GADD45G, GALC, GALE, GALM, GALNT2, GATA5, GATM, GBP1, GBP2, GCLM, GDA, GDE1, GFRA1, GGA3, GGTA1, GHRL, GINM1, GINS1, GINS3, GJA1, GLMP, GLRX, GMNN, GNAI1, GNB4, GNG2, GNGT2, GNS, GORASP2, GP2, GPAA1, GPC5, GPR137B, GPR161, GPR180, GPR83, GPRASP3, GPRC5B, GREB1, GRIN2B, GRIP2, GRK2, GRK4, GRN, GSN, GSS, GSTO1, GTF3C4, GUCY1A1, GUCY1B1, GXYLT1, H2BC12L, H2BC15, H2BC18, H4C14, H4C2, H4C8, HAT1, HBP1, HCLS1, HECW2, HEPACAM2, HERC4, HGD, HIPK1, HIPK2, HK1, HLA-B, HLA-DOB, HLA-DPB1, HLA-DRB1, HMGA1, HMGA2, HMGCR, HMGN3, HMMR, HNRNPA1, HNRNPDL, HOMER3, HOXA7, HOXC11, HPCAL1, HPGDS, HPS6, HSD17B11, HSD17B6, HSD3B1, HSH2D, HSPA2, HSPB1, HSPG2, HTATSF1, IAH1, ICAM1, ID3, IDH2, IDO1, IFI44, IFIT2, IFITM2, IFNA17, IFNA2, IFNA21, IFNAR1, IFNAR2, IFT20, IGF1, IGF2BP1, IGFBP1, IGFBP7, IKBKG, IKZF2, IL11, IL11RA, IL15, IL16, IL17B, IL6R, IL6ST, INHBE, INPP5E, INSR, INTS13, IPO7, IRF7, IRF8, IRX3, IRX5, ISLR2, ITGA5, ITGA8, ITGAL, ITGB6, IYD, JAK2, JAM3, JARID2, JUN, KAT7, KCNH2, KCNJ14, KCNJ4, KCNK1, KCNMB3, KDF1, KDM1A, KEL, KIF23, KIF2A, KIF2B, KIF4A, KIZ, KLHL7, KMT2C, KPNB1, KRAS, KRCC1, KRT16, KRT19, KRTAP9-2, KRTAP9-8, LAMA1, LAMC2, LCK, LDHA, LDLR, LDLRAD4, LEF1, LEKR1, LEPR, LGALS2, LHX6, LILRB3, LILRB4, LIMK2, LITAF, LMCD1, LMNA, LMO7, LPAR6, LPIN1, LRRC32, LRRFIP1, LTA, LUM, LYRM7, MACF1, MAFA, MAGED1, MAP2K2, MAP2K7, MAP3K14, MAPK1, MAPK3, MARCO, MARF1, MC3R, MCCC1, MCHR1, MCM5, MCTS1, MDC1, ME1, MED15, MESP2, METTL6, MGAT1, MGAT2, MGP, MLEC, MLF1, MMP15, MMP9, MMUT, MOB2, MPHOSPH6, MR1, MRC1, MRE11, MRPL12, MRPL52, MRPS17, MRPS30, MSH3, MSI2, MSMB, MT1M, MTFP1, MTHFD1, MTHFR, MXD1, MXI1, MXRA5, MXRA8, MYB, MYCL, MYL12B, MYO1A, MYO1B, MYO1F, MYOM1, MZT1, NAA50, NAP1L4, NASP, NCAN, NCAPH, NCAPH2, NCF4, NCOA3, NDC80, NDFIP1, NDRG2, NDST4, NDUFA13, NDUFA7, NDUFAF1, NDUFS1, NDUFS6, NECTIN2, NEGR1, NELL2, NEUROD1, NFE2L3, NFIB, NFIC, NFIL3, NFKB2, NFKBIA, NFKBIZ, NINL, NIPA1, NKAIN4, NOP53, NPAS2, NPC2, NPSR1, NPTX2, NQO1, NR1D1, NR4A1, NREP, NRP2, NSD1, NSMAF, NT5C3A, NT5E, NTPCR, NTSR2, NUCB1, NUDC, NUDT15, OAT, ODF2L, OGT, OLFM1, OLFM4, OPHN1, OR52B6, OR8U3, ORC5, ORM1, ORM2, OSMR, OTC, OVOL2, OXA1L, P2RX5, P3H2, P4HA2, PA2G4, PAFAH1B3, PARD6G, PATJ, PAWR, PBX2, PBX3, PCCA, PCGF1, PCGF2, PCLAF, PCNA, PCNT, PCYT2, PDCD4, PDE3A, PDGFB, PDGFRA, PDP1, PDZD11, PDZK1, PEA15, PELI1, PEX16, PGBD5, PGGHG, PGS1, PHIP, PI15, PIF1, PIGY, PIGZ, PIK3CD, PIK3CG, PIK3R2, PIM1, PIM3, PKHD1L1, PKN1, PLA2G2A, PLAUR, PLCB2, PLEKHG2, PLET1, PLK3, PLOD2, PLPP1, PLPP6, PLTP, PLXNC1, PMEL, PNOC, PNP, POLA1, POLA2, POLQ, POLR1B, POLR1C, POLR2E, POLR2I, PON2, PPARD, PPP1CA, PPP1CB, PPP1CC, PPP1R26, PPP2R1A, PPP2R3A, PPP2R5B, PPP3CC, PPT1, PRDM4, PRDX2, PRDX3, PRDX6, PRKACA, PRKAR2B, PRKCD, PRKCI, PRKN, PRNP, PRPF4, PRR13, PRRC2C, PRRX1, PSAP, PSEN2, PSMA1, PSMA4, PSMA6, PSMB2, PSMB9, PSMC5, PSMD11, PSMD12, PSMD8, PSME4, PSMF1, PTGER3, PTK2B, PTPN13, PTPN14, PTPRK, PTPRR, PTTG1IP, PUF60, PVALB, PWWP2B, PYGL, QSOX1, R3HCC1L, RAB11A, RAB11FIP3, RAB14, RAB26, RAB40B, RAB5C, RAB5IF, RAB9B, RABGAP1L, RAC2, RACGAP1, RAD51, RAG1, RAG2, RANBP1, RAP1GDS1, RARA, RASAL1, RASGRP2, RBBP8, RBM12, RBM3, RCAN1, RCHY1, REEP6, RELA, REM2, RERG, RFC2, RFC5, RFLNB, RFXANK, RGS10, RHCG, RHOA, RHOB, RHOH, RILP, RIN3, RIPK3, RIT1, RNASE1, RNF139, RNF166, RNF217, RPA1, RPL10A, RPL12, RPL23A, RPL30, RPL37A, RPLP0, RPLP1, RPS14, RPS24, RPS27A, RPS28, RPS3, RPS4Y1, RPS6KB2, RPTOR, RRAGD, RSRC2, RTKN2, RTL8C, RTN4IP1, RUBCN, RUNX1, RXRA, S100A10, S100A14, SAC3D1, SAMD9L, SAP30, SAR1A, SAT1, SAYSD1, SCAMP1, SCG3, SDHA, SEC23A, SEC62, SELP, SEMA4A, SERPINE1, SET, SETX, SFN, SFPQ, SFTPC, SGCA, SGIP1, SGMS2, SH3BGR, SH3KBP1, SHB, SHC1, SIDT1, SKIC2, SLC15A5, SLC16A1, SLC18B1, SLC1A4, SLC20A2, SLC26A6, SLC29A1, SLC2A10, SLC2A3, SLC35D1, SLC35F6, SLC39A14, SLC40A1, SLC43A1, SLC4A11, SLC52A2, SLC5A3, SLC66A2, SLC6A11, SLC75A1, SLC7A1, SLC7A10, SLC7A6, SMAD1, SMAD3, SMAGP, SMG6, SMR3A, SNRPB, SNRPE, SNRPN, SNTA1, SNX13, SNX24, SOAT1, SOCS3, SOS1, SOX4, SP100, SPAG5, SPEF2, SPON1, SPP1, SPRY1, SQLE, SRD5A1, SREBF1, SRPK2, SRSF1, SRSF5, SRSF7, SSBP4, SSH1, ST3GAL5, ST6GALNAC3, STAT3, STAT5A, STAT6, STIP1, STK10, STK25, STRA6, STX11, STX17, STXBP1, SUCLG2, SUZ12, SYCE1, SYCP2, SYNE2, SZRD1, TAAR9, TAF1, TAF10, TAP1, TATDN2, TBC1D1, TBC1D8B, TBCK, TBK1, TBL1XR1, TBL2, TCEAL8, TCF15, TCIM, TEAD1, TEP1, TERF1, TFAP2A, TFAP2C, TFCP2L1, TG, TGFBR1, TGIF1, THBS1, THOC5, THOP1, TIAM1, TIGAR, TIMP1, TJP2, TK1, TKFC, TLE3, TLR10, TLR4, TM7SF2, TMBIM6, TMEM143, TMEM204, TMEM50B, TMEM63A, TMEM97, TMT1A, TNFRSF10C, TNFRSF1A, TNFRSF4, TNFSF9, TNIP1, TOB1, TOB2, TOMM70, TOR1AIP2, TPM1, TPR, TPX2, TRAF4, TRAPPC3, TRAPPC9, TRIB3, TRIM36, TRIM54, TRIM6, TRIM7, TRPM5, TRUB2, TSG101, TSNAX, TSPAN31, TSPAN5, TTC9, TTK, TTLL12, TUBA4A, TUBA8, TUBB, TUBB2B, TUBB6, TUBG2, TUT4, TXNDC5, U2SURP, UBE2D2, UBE2G1, UBE2H, UBE2J1, UBE2N, UBE2Q1, UBE2QL1, UBE2T, UCK2, UGT8, UNG, UQCR11, UQCRC2, UQCRFS1, USP32, VAV1, VCAN, VDR, VIM, VPS45, VRK1, VSX1, WARS2, WASHC5, WDR62, WDR91, WNT4, WNT5A, WNT5B, WSB2, WT1, WWTR1, XPO1, YEATS4, YES1, YJU2, YKT6, YPEL2, YPEL3, YWHAZ, YY1AP1, ZBTB47, ZFYVE27, ZMAT3, ZNF322, ZNF331, ZNF395, ZNF414, ZNF469, ZNF516, ZNF678, ZNF704, ZNFX1, ZSCAN31

Column: ADVS-8-2101458-s013.xlsx-S_Table_8_3_GSE21032-Unnamed_88
Caption: Supporting Table 8.3  Click here for additional data file
Genes (1039): ABAT, ABCB1, ABCC3, ABCC8, ACOT1, ACP5, ACSL4, ACTA1, ACTL6B, ACTN1, ADAMTS1, ADCY9, ADD3, ADGRF5, ADGRG6, ADORA1, ADRA2C, ADRB3, AGPAT5, AGTR2, AHDC1, AHNAK2, AKAP4, AKR1B10, AKR7A2, AKT1, ALDH4A1, ALDOC, AMPD2, AMT, AMZ1, ANGPT2, ANK2, ANKH, ANP32A, ANP32B, APEX1, APOBEC3G, APOD, APP, AREL1, ARF4, ARHGAP35, ARHGEF11, ARID1B, ARID3A, ARID5B, ARL4A, ARPC1A, ARPC5, ARSF, ARSI, ASF1B, ASL, ATM, ATP6V0A2, ATP9A, ATXN1L, AURKA, AURKAIP1, AZIN1, BAD, BAIAP2, BAMBI, BASP1, BATF3, BCAP31, BCL11A, BCL2A1, BMAL1, BMP6, BNIP2, BPTF, BTG1, C1QTNF12, C2orf76, C6orf141, C9orf40, CA1, CA12, CAB39L, CACNA1A, CACNA1F, CACYBP, CADM4, CALB2, CAMKK2, CAPN5, CAPZA2, CARD10, CASP1, CASP2, CASP3, CASP8, CAVIN1, CBFB, CBLB, CCDC69, CCDC85B, CCDC88B, CCDC91, CCL1, CCL3L3, CCL5, CCL7, CCN2, CCNA1, CCNA2, CCNB1, CCNB3, CCND2, CCND3, CCNE2, CCNL1, CCPG1, CCR5, CCT4, CD1A, CD1E, CD2AP, CD300A, CD33, CD3D, CD44, CD48, CD6, CD7, CD83, CD84, CDC25A, CDC25B, CDC27, CDC42, CDCA3, CDCP1, CDK1, CDK5RAP1, CDK7, CDKN1A, CDKN1C, CDS1, CDYL, CEACAM6, CEBPB, CEBPD, CELF2, CEMIP2, CENPA, CENPN, CENPU, CERT1, CETN3, CFAP251, CFD, CFH, CFLAR, CGA, CHAF1B, CHCHD3, CHCHD5, CHD1, CHI3L1, CHMP1B, CHN1, CHST10, CHST2, CHTF18, CIRBP, CISH, CKS2, CLASP1, CLPTM1L, CLPX, CMBL, CMTM3, CNBP, CNIH2, CNST, CNTN3, CNTNAP1, COL21A1, COL8A2, CORO1A, COX10, CPEB1, CPS1, CRADD, CRISP3, CROT, CRYAB, CRYBB2, CSNK1G2, CSTF1, CTH, CTSB, CTSF, CTSL, CUEDC2, CUL7, CXCL1, CXCL2, CXCL6, CXCL8, CXCL9, CYB5D2, CYP26C1, DAB2, DBF4, DBP, DCAF15, DCAKD, DCTN5, DDAH1, DDX11, DDX18, DDX3X, DDX46, DEFA6, DENND5A, DENND6B, DESI1, DGAT1, DGKH, DHCR7, DHX8, DIRAS2, DMBX1, DMTF1, DMXL1, DNAJB4, DNASE1L3, DNASE2, DNMT1, DOCK4, DOK1, DONSON, DPEP1, DPF3, DPM1, DPYS, DROSHA, DSP, DUS1L, DUSP1, DUSP6, DUT, DYNC2I1, DYNLL2, E2F7, E4F1, EBF1, EBNA1BP2, EBP, ECH1, ECHDC2, EDAR, EDDM3A, EDN1, EDN3, EDNRA, EEF1AKMT2, EEF1D, EFHD2, EGFR, EGR1, EGR2, EHD1, EIF3G, EIF4A1, EIF4E, EIF5, ELOVL2, EMC2, EML2, EML3, ENO1, ENO2, ENOPH1, ENPP1, EOMES, EPAS1, EPHB2, EPOR, EPS15L1, ERBB2, ERO1A, ESR1, ESR2, ESRP1, ESRP2, ESYT1, EXOSC4, F3, FAM181A, FAM3B, FAM89B, FBN1, FBN2, FBXO22, FBXO3, FBXO32, FBXO5, FCGR2B, FCGR3A, FCN3, FDXR, FEM1A, FFAR2, FGB, FGD6, FGFR1, FGGY, FGR, FKBP1A, FLNA, FLYWCH2, FMO5, FMOD, FMR1, FNBP1L, FOSB, FOXJ1, FOXO1, FOXP3, FRMPD1, FSHB, FTL, FUBP3, FXYD1, FZD4, FZD7, G0S2, GAB1, GABARAP, GABARAPL1, GABRA4, GANAB, GAS2, GBA1, GBP1, GBP2, GCGR, GCK, GDF5, GFRA1, GK, GLA, GLDC, GMFG, GNAZ, GNB1, GNG12, GNG13, GNLY, GOLGA1, GOLGA7, GOT2, GPC6, GPHRA, GPR160, GPR3, GPRC5A, GPX4, GREB1, GRHL3, GRIA1, GRIN2C, GRIN3B, GRINA, GSR, GSTA4, GTPBP2, GUCY1A1, GUSB, GYS1, H1-4, H2AX, H2BC12, H2BC13, H2BC14, H2BC3, H2BC5, H4C5, HBS1L, HCAR3, HDAC2, HEG1, HERPUD1, HEXIM2, HGF, HHIP, HIF1AN, HIP1R, HIPK2, HK1, HLA-C, HLA-DMA, HLA-DQA1, HLA-DRA, HMG20B, HMGXB4, HMMR, HNRNPA2B1, HNRNPH1, HOMER3, HOPX, HOXA1, HOXC13, HPF1, HPGD, HRAS, HS3ST6, HSBP1, HSD17B1, HSD17B2, HSP90B1, HSPA4, HSPB8, HSPD1, HSPH1, HTATIP2, ICAM2, ID3, IDE, IER3, IFI35, IFIT1, IFITM1, IFNA4, IFNA6, IFNAR2, IGFBP4, IGFBP5, IGFBP7, IGLL1, IL18RAP, IL2, IL20RB, IL21, IL23A, IL7R, ILF2, ING4, INPP4B, INSL6, INSR, IPO4, IQCJ, IQGAP1, IRF6, IRS1, ISCA1, ISG15, ISG20, IST1, ITIH2, IVL, IZUMO1, JRK, JTB, JUP, KAT2B, KCNH5, KDM4B, KEAP1, KHDC4, KHK, KHSRP, KIAA1755, KIF15, KIF20A, KIF2A, KIF4B, KISS1R, KLF5, KLHDC9, KLHL27, KLHL9, KPNA1, KRT18, KRT8, KRT81, KRT83, KYNU, LAD1, LAMC2, LAP3, LDOC1, LENG8, LGALS1, LHB, LHFPL2, LIMK1, LIPC, LIPH, LITAF, LMNB1, LMNB2, LNX2, LPAR2, LPIN2, LPL, LRG1, LRMDA, LRRC4B, LXN, LYAR, LYPD3, LYPLA2, MAB21L3, MACF1, MACIR, MACO1, MACROH2A1, MAD2L1, MAGEA12, MAGI2, MAP2K2, MAP2K7, MAP3K3, MAP4K1, MAPK11, MAPK14, MAPT, MATN1, MAU2, MBD3L2, MBL2, MBNL1, MC2R, MCM10, MCM3, MCM6, ME1, MED21, MED25, MELK, MELTF, MERTK, MFAP5, MFF, MGAT3, MGLL, MIB1, MLLT11, MLNR, MLST8, MMP13, MMP14, MMP9, MMUT, MPDZ, MPL, MPPED2, MREG, MRPL10, MRPL2, MRPL46, MRPL50, MRPS16, MRPS22, MRPS33, MTOR, MTREX, MVB12B, MYB, MYBL2, MYC, MYCN, MYH10, MYO5C, MYOF, MZF1, NAA25, NAA30, NACC2, NAMPT, NCBP1, NCOA3, NDFIP1, NDRG1, NDUFB1, NDUFS6, NDUFS8, NET1, NEURL1B, NFATC1, NFIC, NFIL3, NFKB2, NFYA, NHERF1, NKAIN4, NLE1, NNAT, NOB1, NOC4L, NPEPPS, NPW, NQO1, NR4A3, NRAS, NRP1, NRP2, NSF, NSMF, NT5DC2, NT5E, NTRK3, NTS, NUDCD2, NUP133, NUP205, OAS3, OGDHL, OLFM1, OLFML1, OLFML3, OR3A1, OR5M3, ORC4, OTUD7A, PALMD, PAM, PARD6A, PARP12, PATZ1, PC, PCDH7, PCF11, PCGF1, PCNA, PCP4L1, PCSK6, PCTP, PDCD6, PDE3B, PDE4D, PDGFB, PDGFRA, PDS5A, PEA15, PER2, PEX11B, PF4, PFKP, PGA3, PGPEP1, PGRMC1, PHLDA3, PIAS2, PIK3CA, PIK3CD, PIK3CG, PITPNB, PITX1, PKIA, PKN2, PLA1A, PLCB1, PLD3, PLEKHO2, PLG, PLK2, PLPP3, PLS1, PLVAP, PLXNB2, PNISR, PNN, PODXL, POLD2, POLD3, POLE2, POLR2B, POLR2F, POLR2J, POU2AF1, PPID, PPIP5K2, PPM1A, PPP2R1B, PPP2R2A, PPP2R3B, PPP2R5C, PPP3CA, PRC1, PRDM1, PRDX3, PRDX4, PRDX5, PRKACB, PRKAG2, PRKAR2A, PRKAR2B, PRKCE, PRKG2, PRMT1, PRNP, PROK2, PROZ, PRPF19, PRR5, PRSS12, PRSS3, PRTN3, PSAT1, PSEN1, PSMA2, PSMB10, PSMC6, PSMD12, PSMD14, PSMD6, PSMD9, PSME3, PSME4, PSPC1, PTBP2, PTGER4, PTGFR, PTMA, PTPN6, PTPRC, PTPRD, PTTG1, PURB, QDPR, QSOX1, RAB10, RAB7A, RAB9A, RABEP2, RABGGTB, RAC1, RAD23A, RAG1, RAI14, RALGAPB, RALGDS, RAMP2, RASSF5, RB1, RBM14, RBM7, RBMS1, REEP5, REPIN1, RETREG1, RETSAT, RFC2, RFC3, RFFL, RFLNA, RGS20, RGS3, RHOA, RHOH, RILPL1, RIPK2, RMP64, RNASE9, RND1, RND3, RNF19B, RNF44, ROCK2, ROMO1, RPA1, RPA2, RPH3AL, RPL18, RPL24, RPL27A, RPLP2, RPS15, RPS24, RPS5, RPS9, RSPO2, RUBCNL, RUNX2, RUNX3, RUVBL2, RYK, S100B, SAMD12, SAMD4A, SAMHD1, SARAF, SART3, SAT1, SATB1, SCCPDH, SCD, SCGB3A1, SDF2, SDHB, SEC23B, SEC24D, SERGEF, SERPINA6, SERPINA9, SERPINB10, SERPINB4, SFN, SFPQ, SFT2D3, SFXN3, SGPP1, SGSM2, SH2D5, SHKBP1, SIGIRR, SIK3, SINHCAF, SKP1, SLAMF6, SLAMF7, SLC12A2, SLC14A2, SLC15A2, SLC19A1, SLC1A3, SLC22A1, SLC25A13, SLC25A15, SLC25A16, SLC26A7, SLC30A7, SLC31A2, SLC44A4, SLC4A3, SLC6A11, SLC6A20, SLC7A5, SLC8B1, SLCO2B1, SMAD1, SMAD3, SMARCA4, SMARCA5, SMARCD3, SMC2, SMC3, SMC4, SMG8, SMIM15, SMN1, SMPD4, SMURF1, SMYD1, SNAI2, SNAPC3, SNRPB, SNRPD3, SNTB2, SNX3, SORBS2, SORL1, SOS1, SOX10, SOX11, SOX4, SP110, SPAG4, SPAG5, SPARC, SPECC1, SPEF1, SQLE, SREK1IP1, SRP72, SRRT, SRSF4, SRSF6, SSBP1, SST, SSX4, ST6GALNAC2, ST8SIA4, STAM, STARD3, STAT1, STAT5A, STAT5B, STK24, STK38L, STMN1, STRN, STX1B, STXBP3, SULT1C2, SUMO1, SUMO4, SUPT4H1, SUSD2, SWAP70, SYBU, SYCP2, SYNGR2, SYNPO2L, SYT11, TACSTD2, TAF1, TAF11, TAF12, TAF4, TAF6L, TALDO1, TAOK3, TAP1, TARDBP, TBP, TBX20, TBX3, TBX6, TCF7, TCTN1, TDG, TENT5A, TERF2, TES, TFAP2A, TFB1M, TFCP2L1, TGFB1, TGFBR1, TGIF1, THBS3, THBS4, THEM4, TINF2, TJP2, TK1, TLE4, TLR2, TMA16, TMCO4, TMED10, TMEM14A, TMEM164, TMEM37, TMPO, TMPRSS2, TNFRSF11B, TNNC1, TNRC6B, TNS2, TNS3, TOM1L1, TOMM20, TP53I3, TPM3, TPX2, TRAF3, TRIB3, TRIM2, TRIM22, TRIM27, TRIM32, TRIM37, TRNT1, TRPC1, TSC2, TSC22D2, TSFM, TST, TTC3, TTC9B, TTLL4, TUBA1A, TUBA4A, TUBB3, TUBE1, TUFT1, TXN, TXNIP, U2AF1, UBB, UBE2C, UBE2D1, UBE2L3, UBE2R2, UBE2V2, UBR4, UBR5, UEVLD, UGT2B15, UHMK1, UHRF1, UHRF2, UNC119B, UNC13B, UPP1, UQCRB, USP1, USP44, UTP14A, VAV2, VEZF1, VLDLR, VMA12, VOPP1, VPS25, VPS37C, WAS, WASHC3, WDR75, WDR81, WIPF2, WNT10B, WNT6, WWP2, XRCC6, YOD1, YPEL2, YRDC, YWHAB, ZBTB17, ZBTB45, ZBTB6, ZFHX3, ZHX2, ZMYND8, ZNF146, ZNF165, ZNF177, ZNF189, ZNF22, ZNF24, ZNF266, ZNF324, ZNF347, ZNF43, ZNF529, ZNF57, ZNF672, ZSWIM6

Column: ADVS-8-2101458-s013.xlsx-S_Table_8_3_GSE21032-Unnamed_89
Caption: Supporting Table 8.3  Click here for additional data file
Genes (1013): ABCC1, ABCC3, ABTB3, ACAA2, ACADM, ACAP2, ACAT1, ACCS, ACD, ACKR3, ACLY, ACO2, ACOX1, ACP1, ACSL4, ACSM2B, ACTA2, ACTN4, ACTR3B, ACVR1, ADCY1, ADCY7, ADGRA3, ADGRL1, ADISSP, AFAP1, AGFG2, AGPS, AGR2, AIP, AJUBA, AK1, AK4, AKAP12, AKR1A1, AKT1, ALCAM, ALDH1A2, ALDOA, ALK, ANGEL2, ANKRD12, ANKRD63, ANP32E, ANXA8L1, AP1S1, AP2B1, AP2S1, APCDD1, APLP2, APOBEC3G, ARF4, ARHGAP4, ARHGDIB, ARHGEF17, ARID5A, ARL4D, ARL8B, ARMCX2, ASAH1, ASH2L, ASPM, ATF1, ATF3, ATF4, ATM, ATP5ME, ATP5MJ, ATP6V0D1, ATP6V0E2, ATP9A, ATXN1, B3GALNT1, BACH1, BANF1, BANP, BAP1, BARD1, BCAM, BCL2L2, BECN1, BLOC1S4, BMAL1, BMP1, BNIP3, BORCS6, BPGM, BTF3, BTG1, BTG2, BTG3, C12orf57, C14orf132, C1S, C2, CA13, CABLES2, CACNA1A, CACNG4, CAMK2B, CAMK4, CAPG, CAPN7, CARD6, CASP3, CASP8AP2, CASP9, CBX5, CCDC14, CCDC9, CCL2, CCL8, CCND2, CCNE1, CCNG2, CCNH, CCNL2, CCNO, CCT4, CCT5, CCT6A, CD1A, CD302, CD47, CD52, CD55, CD79B, CD80, CDAN1, CDC16, CDC25A, CDC25C, CDC42, CDC42SE1, CDC6, CDK5RAP3, CDS2, CDYL2, CELF2, CEMIP, CEMIP2, CENPA, CENPL, CENPV, CEP126, CEP15, CFAP65, CHDH, CHEK1, CHN2, CHPF2, CHST11, CHST15, CIAO2A, CISH, CKAP4, CKAP5, CKLF, CLASRP, CLDN1, CLPTM1L, CLTA, CMAS, CMBL, CNIH1, CNN3, CNTRL, COCH, COL18A1, COL1A2, COL25A1, COL27A1, COL4A1, COL6A6, COMMD3, COQ8A, CORO2B, COX4I1, COX6A1, COX7A2, CPT1A, CRABP1, CRABP2, CREB5, CREBRF, CRIM1, CSF1, CSF2, CSNK1A1L, CSTF2T, CTDSPL, CTRB1, CTSD, CTSG, CTSO, CTXN1, CX3CL1, CXCL10, CXCL8, CYB5D2, CYP17A1, CYP1B1, CYP26B1, CYP2S1, CYTIP, DCBLD2, DCK, DCX, DDAH2, DDB1, DDX20, DDX39A, DEFB1, DEK, DENND2B, DENND2D, DHCR24, DHFR, DHRS2, DHX15, DIP2B, DIPK1A, DMRT3, DNAAF2, DNAJB4, DNAJB9, DNAL1, DOK1, DPH2, DPYD, DRD5, DTL, DTWD1, DUS1L, DUSP1, DUSP4, DUT, E2F1, E2F8, EBAG9, EBI3, EBP, EDIL3, EDN1, EDNRB, EEF1G, EFNA1, EFNA4, EGR1, EIF3H, EIF3J, EIF5A, ELANE, ELAVL2, ELK3, ELN, ELOVL7, EMP1, ENO2, ENOX1, ENPEP, EPB41L1, EPHX2, EPOP, EPS8, ERBB3, ERFE, ERO1B, ERRFI1, ESRRA, ETFDH, ETNPPL, ETV4, ETV5, EVL, EWSR1, EXOC6B, EXOSC9, EXT2, EYA1, EYA4, FAM135A, FAM161A, FAM169A, FAM171B, FAM20B, FARSB, FBXL14, FBXL5, FBXO11, FBXO5, FBXW7, FDX1, FFAR1, FGF7, FGFR1, FGFR1OP2, FHL2, FIMP1, FJX1, FKBP1B, FLNA, FLNB, FOXD1, FPGS, FSHR, FUCA1, FUOM, FYN, FZD7, FZD8, G3BP1, GABRA1, GABRR2, GADD45A, GADD45G, GALNT10, GALNT3, GAPVD1, GASK1B, GATA6, GATAD2A, GATD3, GCSH, GFPT2, GGH, GHR, GJA5, GLS2, GLT8D2, GNAL, GNLY, GOT1, GPA33, GPR146, GPR17, GPR3, GPX7, GREM1, GRHL2, GRIA2, GRIA3, GRIN2A, GRIN2D, GRK5, GRN, GRP, GSR, GSTM3, GTSE1, GYG1, GYS2, H2AC6, H2BC15, H3C7, H4C13, H4C4, HADHB, HAT1, HBP1, HES2, HEXB, HGFAC, HK2, HLA-DRA, HLA-DRB1, HLA-F, HMG20B, HMGA2, HMGCR, HMOX1, HMOX2, HNRNPA2B1, HNRNPUL1, HOXA10, HPCA, HRG, HSDL2, HSF1, HSP90AA1, HSPA1A, HSPA5, HSPA6, HSPA8, HSPE1, HSPH1, HUWE1, HYAL1, ICAM1, ID3, IDH2, IFI30, IFI44, IFITM3, IFNA21, IFNA5, IFNA7, IFNGR1, IGFBP3, IGSF10, IKBKG, IL1B, IL1RAP, IL1RN, IL36R, IL4R, IMPDH2, INHBC, INSIG1, IQGAP1, IQGAP2, IRF9, IRS2, IST1, ITCH, ITM2A, ITM2B, JAK2, JAM2, JAM3, JDP2, JUP, KAT2B, KAT6A, KCNA1, KCNG1, KCNMA1, KCNQ5, KHDRBS3, KIDINS220, KIF20A, KIF23, KIF2B, KIF2C, KIF4A, KIF5B, KLB, KLF2, KLHL24, KLKB1, KMT2C, KPNB1, KRABD3, KRT10, KRT23, KRT79, KRT80, KXD1, LACTB2, LBP, LECT2, LEMD2, LIF, LIFR, LIMK1, LIN9, LITAF, LLGL1, LMNB1, LPIN2, LRATD2, LRPPRC, LRRC37A3, LRRC58, LRRC8B, LSM1, LTA, LYPD2, LYPD3, LYVE1, LYZ, MACIR, MACROD2, MAD2L2, MAGEA3, MAGED2, MAN1A2, MANSC1, MAP1B, MAP2, MAP2K1, MAP2K5, MAP2K6, MAP3K13, MAP3K19, MAP3K9, MAP4K1, MAP7, MAP7D3, MAPK1, MAPK3, MAPKAP1, MAPKAPK2, MASP2, MAST4, MAT1A, MATN3, MBTPS1, MC1R, MCM10, MCM3, MDH1, MDM4, MECP2, MED14, MED29, MEF2A, MEIS1, MESD, MET, METRN, METTL15, METTL4, MGAT2, MGAT5, MIA, MICAL2, MIPEP, MKI67, MLH3, MLLT10, MMP3, MMP7, MOSPD3, MPHOSPH9, MRPS11, MRPS5, MSANTD2, MSC, MSH2, MSH4, MSRA, MSX2, MT1X, MTCH1, MTSS1, MTX3, MUC1, MUC15, MYB, MYEF2, MYO1F, MYO5B, MYOT, NAA40, NAMPT, NBR1, NCAM1, NCAPG, NCF2, NCLN, NCOA1, NCOA3, NDRG1, NDUFA7, NDUFB8, NDUFV2, NEB, NECAB1, NECTIN1, NELL2, NFAT5, NFATC2IP, NFE2, NFE2L2, NFX1, NGEF, NHP2, NKG7, NKTR, NLRC3, NLRP1, NNAT, NOCT, NOLC1, NOP56, NPTXR, NR4A1, NSDHL, NTRK1, NTRK2, NUDT1, NUDT21, NUMB, NUP98, OCA2, OPCML, OPN3, OPRL1, OR2A4, OR2AT4, OR5M8, OSBP, OVOL2, P2RX2, P2RY13, P4HA2, PAGE2B, PAIP1, PAPOLA, PAXIP1, PBX1, PCDH9, PCK2, PCLAF, PCMTD2, PCNA, PCSK9, PDCD1, PDCD11, PDCD4, PDCD6IP, PDE4B, PDIA3, PDPN, PDZD7, PEG3, PF4, PFKM, PGM3, PGRMC2, PHKA1, PHLDA1, PHLPP1, PIK3CA, PIK3CB, PIK3R4, PIR, PKHD1, PKM, PLA2G1B, PLA2G4A, PLA2R1, PLAAT4, PLAGL2, PLAUR, PLCB3, PLCE1, PLCG1, PLEKHA1, PLIN2, PLK2, PLN, PLOD1, PMAIP1, PMS2, PODXL, POLD1, POLE, POLR1D, POLR2G, POLR2K, POLR2L, POMP, POU3F4, PPA2, PPFIA1, PPL, PPM1M, PPP1R7, PPP2R2A, PPP2R5B, PPP2R5D, PRB3, PRC1, PRDM4, PRDX4, PRIM2, PRKACA, PRKACG, PRKAR1B, PRKAR2B, PRKCA, PRKCB, PRKCD, PRKCG, PRKCI, PRPF3, PRPS2, PRR32, PRTFDC1, PSD3, PSG7, PSIP1, PSMA1, PSMA3, PSMB2, PSMC1, PSMD1, PSMD10, PSMD11, PSMD13, PSMF1, PSMG1, PTDSS1, PTEN, PTK2, PTP4A1, PTPN21, PTPN4, PTPRC, PTPRS, PYGM, RAB22A, RAB27A, RAB38, RAD23B, RAF1, RALB, RAP2B, RASGRP3, RASL12, RASSF2, RBM14, RBM38, RBMXL2, RBPJL, RCAN1, RDH11, RECQL, REEP5, RELA, RENBP, RERE, REST, RETREG1, RFC4, RFFL, RGMB, RGS16, RGS19, RHBDD1, RHBDF2, RHEB, RHOB, RHOH, RIOX1, RMI2, RNASE4, RNASEH2B, RND3, RNF167, RNF181, RNH1, RO60, RPA2, RPA3, RPL10A, RPL13, RPL26, RPL28, RPL35, RPL9, RPS10, RPS15A, RPS2, RPS28, RPS6, RPS6KA5, RRBP1, RSL24D1, RSRP1, RSU1, RTN4R, SAA4, SACK1D, SACK1E, SAFB2, SALL1, SALL2, SATB1, SBNO2, SCCPDH, SCUBE2, SDC1, SDC2, SDHC, SECTM1, SELENOT, SEMA3G, SERINC3, SERPINA1, SERPINA5, SERPINA6, SERPINI1, SESN1, SET, SETD9, SF1, SF3B1, SF3B6, SFPQ, SGCD, SGK1, SH3BGRL, SH3GL3, SHC1, SHCBP1, SHMT2, SIDT2, SIX2, SKP1, SLC12A3, SLC12A4, SLC16A5, SLC19A3, SLC22A3, SLC25A10, SLC25A16, SLC25A28, SLC25A31, SLC25A51, SLC25A6, SLC2A3, SLC35D1, SLC35D3, SLC38A5, SLC39A11, SLC41A2, SLC43A3, SLC49A4, SLC5A3, SLC6A9, SLC7A5, SLC9D1, SLCO4A1, SLPI, SMAD1, SMAD3, SMAD4, SMAD6, SMAP2, SMARCA1, SMARCA4, SMC4, SMPD4, SMTNL1, SMYD5, SNN, SNRPA1, SNTB1, SNX6, SOD2, SON, SORBS1, SORL1, SOS2, SOX4, SOX9, SP100, SP110, SP140, SPATA17, SPDYE3, SPESP1, SPOCK1, SPON1, SPOP, SPP1, SPRED1, SRC, SRSF10, SRSF7, SSUH2, ST13, ST3GAL1, STARD8, STAT3, STC1, STK38, STOM, SUPT16H, SVIL, SYCE2, SYK, SYNC, SYNE1, SYT2, SZRD1, TAB3, TACO1, TACSTD2, TAF12, TAF4B, TAFA4, TALDO1, TAMALIN, TAOK1, TAP1, TARDBP, TATDN2, TBL1X, TCF25, TCF4, TCFL5, TEDC1, TEFM, TENM2, TERT, TEX14, TFAP2A, TFAP2B, TFPI, TFPI2, TGOLN2, THBD, THBS2, THBS4, THRAP3, THSD4, TICAM2, TIGAR, TLR2, TM2D2, TM4SF1, TMC6, TMED1, TMED2, TMEM108, TMEM140, TMEM154, TMEM18, TMEM183A, TMEM26, TMEM33, TMEM41B, TMEM97, TMPO, TMSB4X, TMX3, TNC, TNFRSF11A, TNFRSF18, TNFSF13, TOB1, TOMM40, TOPBP1, TOR1A, TOR1AIP1, TOR3A, TP53, TPBG, TPD52, TPST1, TRADD, TRAF6, TRG, TRIM38, TRIM58, TRIQK, TSC2, TSPYL2, TTI2, TTK, TUBA8, TUBB1, TXNDC5, TYMP, TYRO3, UBA3, UBA52, UBA6, UBALD1, UBB, UBFD1, UBXN8, ULK1, UPP1, UQCRB, UQCRC1, UQCRHL, URI1, USF2, USP10, USP15, USP28, USP7, VAMP2, VANGL2, VASP, VBP1, VDAC1, VDAC3, VGLL4, VIPR1, VLDLR, VNN1, VRK1, VSNL1, VSTM1, WFIKKN2, WNT3, WNT7A, WRAP73, WWC1, YPEL3, ZBTB18, ZBTB20, ZBTB21, ZC3H6, ZC3H7A, ZFAND6, ZFC3H1, ZFYVE16, ZNF175, ZNF217, ZNF395, ZNF536, ZNF593, ZNF606, ZNF638, ZNF703, ZNF827
